Paper: PMC9885131 (part 2 of 3)
Source: Rummagene, which extracts columns of genes from supplementary tables. Genes are given as human symbols even where the study used another organism, and not in the table's order.

Column: Table1.XLSX-Sheet6-Unnamed_47
Caption: Click here for additional data file
Genes (25): LDHC GLA FPGT POLR3E PLA2G12B B4GALT4 GPX8 SRM HOGA1 PKM NDUFC2-KCTD14 PDIA4 PRDM7 ACSBG1 NUDT2 UGT2B10 PNPLA2 UGT2A1 UGT1A4 PLCE1 HMGCS1 GPX5 LDHAL6A UGT1A6 MGAT5

Column: Table1.XLSX-Sheet6-Unnamed_48
Caption: Click here for additional data file
Genes (24): ACSBG2 PDIA6 POLR3E CAMKMT GPX8 GFUS DAO HMGCS2 UGT1A1 UGT1A9 GPX4 SDHA GMPS PANK1 FH PLCG1 MGAT5B PNPLA3 SUV39H1 PLA2G1B B3GNT7 UGT2A3 LDHAL6B UGT1A7

Column: Table1.XLSX-Sheet6-Unnamed_49
Caption: Click here for additional data file
Genes (21): SUV39H2 UGT2B17 SDHB UGT1A3 PNLIP LDHB CPT1C PLA2G5 PCK1 PLCG2 CYP2E1 L3HYPDH TMLHE PLB1 GMPR UGT2B7 ODC1 CHST1 POLR1C UGT1A8 MGAT4C

Column: Table1.XLSX-Sheet6-Unnamed_50
Caption: Click here for additional data file
Genes (18): CYP2J2 GMPR2 SDHC POLR3K PCK2 PNLIP ALDH2 UGT2B10 PLCZ1 PLA2G2A PNLIPRP1 ECI1 LDHC UGT1A9 UGT2B11 UGT1A10 ST3GAL3 SRM

Column: Table1.XLSX-Sheet6-Unnamed_51
Caption: Click here for additional data file
Genes (17): UGT1A8 SDHD PDHA1 ALDH3A2 UGT2B28 UGT1A9 PLA2G2C ECI2 POLR1D UGT2A1 MDH2 PLCH1 CYP2U1 PNLIPRP2 CHST2 GDA SMS

Column: Table1.XLSX-Sheet6-Unnamed_52
Caption: Click here for additional data file
Genes (17): UGT1A6 UGT2A2 PDHA2 ALDH1B1 MPC1 GUK1 PLA2G4E PNPLA4 UGT1A5 CHST4 UGT2B7 RRM1 UQCRFS1 POLR3H PNLIPRP3 PLCH2 CYP4A11

Column: Table1.XLSX-Sheet6-Unnamed_53
Caption: Click here for additional data file
Genes (18): PANK1 ALDH9A1 POLR3GL PLA2G4A UGT2B15 UGT1A4 PPIB RRM2B LIPF CYP4A22 UGT2A3 CYP2C19 UGT1A10 PKM ST3GAL1 IMPA2 MT-CYB PDHB

Column: Table1.XLSX-Sheet6-Unnamed_54
Caption: Click here for additional data file
Genes (18): ADH1A IMPA1 UGT1A7 UGT1A8 RBP2 PFKFB1 RRM2 CYC1 UGT1A1 PKLR POLR3G UGT2B10 PC LPL BBOX1 ST3GAL2 CYP4F8 JMJD7-PLA2G4B

Column: Table1.XLSX-Sheet6-Unnamed_55
Caption: Click here for additional data file
Genes (16): BPNT2 PFKFB2 POLR3F UGT1A5 PLOD1 AGK PLA2G4B PCK1 RDH10 UGT2B4 UGT1A3 ALOX12 UGT2B11 RRM1 ADH1B UQCRC1

Column: Table1.XLSX-Sheet6-Unnamed_56
Caption: Click here for additional data file
Genes (15): RDH11 ALOX12B PLA2G4C UQCRC2 UGT2A2 MGLL UGT2B10 CDIPT UGT2B15 PFKFB3 PCK2 RRM2B PLOD2 ADH1C POLA1

Column: Table1.XLSX-Sheet6-Unnamed_57
Caption: Click here for additional data file
Genes (16): UGT2B17 PFKFB4 ALOX15B UGT1A9 PDHA1 ADH7 UGT1A7 UQCRH ISYNA1 PLOD3 COMT POLA2 RDH12 PLA2G4D MOGAT1 RRM2

Column: Table1.XLSX-Sheet6-Unnamed_58
Caption: Click here for additional data file
Genes (16): UQCRHL COLGALT1 PRIM1 HSD17B3 PFKL UGT2B28 CYP2B6 PDHA2 UGT2B7 PLA2G4F DGUOK MOGAT2 UGT2B4 INPP1 ADH4 RDH16

Column: Table1.XLSX-Sheet6-Unnamed_59
Caption: Click here for additional data file
Genes (15): ADH5 UQCRB UGT1A10 UGT2B4 PDHB GLA COLGALT2 CYP2C8 PFKM PLA2G6 POLR1A UGT2A2 RDH5 PRIM2 INPP5K

Column: Table1.XLSX-Sheet6-Unnamed_60
Caption: Click here for additional data file
Genes (13): POLR1B ADH6 UGT2B7 POLD1 INPP5J CYP3A5 PFKP PLB1 PFKFB1 RDH8 CYP2C9 UGT1A8 UQCRQ

Column: Table1.XLSX-Sheet6-Unnamed_61
Caption: Click here for additional data file
Genes (12): UQCR10 POLR1H PGAM1 POLD2 PFKL EPHX2 RETSAT UGT1A5 PLAAT3 AKR7A2 ALDH2 INPP5A

Column: Table1.XLSX-Sheet6-Unnamed_62
Caption: Click here for additional data file
Genes (12): POLR1F PGAM2 ALDH3A2 MINPP1 LPCAT2 UGT2B15 ALOX15 UQCR11 AKR7A3 PFKM POLD3 RPE65

Column: Table1.XLSX-Sheet6-Unnamed_63
Caption: Click here for additional data file
Genes (11): PFKP PGAM4 SCARB1 UGT1A7 POLR1E ALDH1B1 ALDH3B1 LPCAT1 ITPKB COX10 POLD4

Column: Table1.XLSX-Sheet6-Unnamed_64
Caption: Click here for additional data file
Genes (11): PGAM1 SDF2L1 LPCAT4 UGT2B4 POLE PGK1 MT-CO3 ALDH7A1 ITPKA POLR2A ALDH3B2

Column: Table1.XLSX-Sheet6-Unnamed_65
Caption: Click here for additional data file
Genes (11): UGT1A1 UGT2A2 ALDH1A3 ALDH9A1 PGAM2 PGK2 POLE2 ITPKC LPCAT3 POLR2B MT-CO1

Column: Table1.XLSX-Sheet6-Unnamed_66
Caption: Click here for additional data file
Genes (10): UGT1A10 PGM1 LYPLA1 POLR2C ITPK1 CYP1A2 MT-CO2 ALDH3A1 PGAM4 POLE3

Column: Table1.XLSX-Sheet6-Unnamed_67
Caption: Click here for additional data file
Genes (10): PGK1 PLA2G15 CYP2E1 PGM2 POLE4 IPMK UGT1A3 POLR2D ADH1A COX4I2

Column: Table1.XLSX-Sheet6-Unnamed_68
Caption: Click here for additional data file
Genes (10): COX4I1 UCK1 ADH1B PKLR LYPLA2 CYP2C8 PGK2 POLR2E IPPK UGT1A4

Column: Table1.XLSX-Sheet6-Unnamed_69
Caption: Click here for additional data file
Genes (10): PGM1 UCK2 ADH1C POLR2F PNPLA6 PKM CYP2A6 COX5A MIOX UGT1A5

Column: Table1.XLSX-Sheet6-Unnamed_70
Caption: Click here for additional data file
Genes (9): PGM2 POLR2G UCKL1 SLC2A2 UGT1A6 COX5B ADH7 ALDH6A1 PNPLA7

Column: Table1.XLSX-Sheet6-Unnamed_71
Caption: Click here for additional data file
Genes (8): PKLR GPCPD1 NT5C2 COX6A1 TPI1 UGT1A7 POLR2H ADH4

Column: Table1.XLSX-Sheet6-Unnamed_72
Caption: Click here for additional data file
Genes (7): COX6A2 UGT1A8 SLC25A11 POLR2I NT5C1A CHAT ADH5

Column: Table1.XLSX-Sheet6-Unnamed_73
Caption: Click here for additional data file
Genes (7): ADH6 ACHE UGT1A9 NT5C1B COX6B1 POLR2L SLC2A2

Column: Table1.XLSX-Sheet6-Unnamed_74
Caption: Click here for additional data file
Genes (6): COX6B2 CHKA NT5C POLR2J UGT2A1 SLC37A4

Column: Table1.XLSX-Sheet6-Unnamed_75
Caption: Click here for additional data file
Genes (6): TPI1 COX6C NT5M CHKB UGT2A2 POLR2J3

Column: Table1.XLSX-Sheet6-Unnamed_76
Caption: Click here for additional data file
Genes (5): COX7A1 NT5C3A PHOSPHO1 UGT2A3 POLR2J2

Column: Table1.XLSX-Sheet6-Unnamed_77
Caption: Click here for additional data file
Genes (5): UGT2B10 COX7A2 POLR2K NT5C3B PCYT1B

Column: Table1.XLSX-Sheet6-Unnamed_78
Caption: Click here for additional data file
Genes (5): PCYT1A POLR3A COX7A2L UGT2B11 NT5C1B-RDH14

Column: Table1.XLSX-Sheet6-Unnamed_79
Caption: Click here for additional data file
Genes (5): POLR3B COX7B NT5E SELENOI UGT2B15

Column: Table1.XLSX-Sheet6-Unnamed_80
Caption: Click here for additional data file
Genes (5): UPP2 COX7B2 UGT2B17 ETNK1 POLR3C

Column: Table1.XLSX-Sheet6-Unnamed_81
Caption: Click here for additional data file
Genes (5): UGT2B28 UPP1 ETNK2 POLR3D COX7C

Column: Table1.XLSX-Sheet6-Unnamed_82
Caption: Click here for additional data file
Genes (5): PCYT2 UPRT COX8C UGT2B4 POLR3E

Column: Table1.XLSX-Sheet6-Unnamed_83
Caption: Click here for additional data file
Genes (5): UGT2B7 DPYD COX8A ETNPPL POLR3E

Column: Table1.XLSX-Sheet6-Unnamed_84
Caption: Click here for additional data file
Genes (5): COX11 PEMT DPYS AOX1 POLR1C

Column: Table1.XLSX-Sheet6-Unnamed_85
Caption: Click here for additional data file
Genes (5): CYP2S1 CDS1 POLR3K COX15 UPB1

Column: Table1.XLSX-Sheet6-Unnamed_88
Caption: Click here for additional data file
Genes (5): POLR3GL PTDSS2 HSD17B6 ATP5F1B TXNRD1

Column: Table1.XLSX-Sheet6-Unnamed_89
Caption: Click here for additional data file
Genes (5): ATP5F1C TXNRD2 PISD POLR3G SDR16C5

Column: Table1.XLSX-Sheet4-Unnamed_6
Caption: Click here for additional data file
Genes (10): MIEN1 GRB7 NEUROD2 IKZF3 TCAP PGAP3 PPP1R1B PNMT STARD3 ERBB2

Column: Table1.XLSX-Sheet4-Unnamed_11
Caption: Click here for additional data file
Genes (6): SOX13 PLEKHA6 KISS1 GOLT1A ETNK2 REN

Column: Table1.XLSX-Sheet4-Unnamed_13
Caption: Click here for additional data file
Genes (47): CSNK1D ARL16 SLC25A10 NARF PYCR1 ANAPC11 ACTG1 SLC16A3 OGFOD3 NPLOC4 MAFG FSCN2 ALYREF P4HB GPS1 FASN OXLD1 HGS RFNG SIRT7 CD7 ASPSCR1 TEX19 MCRIP1 CCDC137 GCGR TSPAN10 SECTM1 DUS1L CYBC1 LRRC45 RAC3 FAAP100 FOXK2 MYADML2 PPP1R27 MRPL12 PDE6G NOTUM DCXR UTS2R CCDC57 NPB BAHCC1 ARHGDIA PCYT2 HEXD

Column: Table1.XLSX-Sheet4-Unnamed_16
Caption: Click here for additional data file
Genes (50): AAMDC CCDC90B DLG2 NEU3 ARRB1 THRSP SPCS2 ANKRD42 ACER3 MOGAT2 FAM181B GAB2 ALG8 KCTD14 SERPINH1 XRRA1 TSKU AQP11 GDPD4 WNT11 SLCO2B1 CLNS1A LRRC32 NDUFC2-KCTD14 USP35 OMP NARS2 MAP6 PRCP DGAT2 THAP12 OR2AT4 RNF169 RAB30 TENM4 CAPN5 DDIAS INTS4 NDUFC2 KCTD21 RPS3 EMSY GDPD5 UVRAG PCF11 RSF1 KLHL35 MYO7A B3GNT6 PAK1

Column: Table1.XLSX-Sheet4-Unnamed_17
Caption: Click here for additional data file
Genes (6): SAMD8 VDAC2 KAT6B ADK DUSP29 COMTD1

Column: Table1.XLSX-Sheet3-Unnamed_4
Caption: Click here for additional data file
Genes (357): UQCRHL GNB1 ACTL8 PINK1 RPL11 AKR7A3 AGMAT EPHA8 ELOA PRAMEF15 CPLANE2 RNF186 AJAP1 E2F2 GPR157 SYF2 TAS1R3 PGD AKR7L ESPN MUL1 TTLL10 ZBTB48 PLEKHM2 LRRC38 ANKRD65 PNRC2 PIGV SRM GRHL3 DRAXIN HES2 ACTRT2 FAM131C ATAD3C ARID1A CPTP EXOSC10 CNR2 HES3 CIROZ C1orf174 DFFB WDTC1 PERM1 IGSF21 SFN PER3 TMEM240 PRKCZ GPN2 ARHGEF16 PLOD1 ALDH4A1 PADI6 PRAMEF9 TRNP1 CNKSR1 NPPB NR0B2 NUDC SLC30A2 TNFRSF4 AADACL3 ACAP3 SCNN1D SRARP HSPG2 MTOR MAD2L2 KLHL17 PRAMEF5 RER1 PEX10 MICOS10-NBL1 MFAP2 NMNAT1 TMEM82 INTS11 FUCA1 ZDHHC18 NBL1 UBE2J2 CELA3B ATAD3A KLHDC7A GABRD ATP13A2 DDOST LZIC RUNX3 MASP2 IFNLR1 NOL9 ZBTB17 VPS13D FBXO42 PRAMEF19 MAN1C1 MORN1 TAS1R1 SSU72 PRAMEF18 NOC2L PRAMEF14 PADI1 PHF13 CLCNKB MACO1 MXRA8 HSPB7 MYOM3 CELA2B ZNF683 TMEM52 SH3BGRL3 OR4F16 CASP9 PLA2G2E PRAMEF22 PRAMEF8 CDC42 CLCN6 SPSB1 CCDC27 RNF223 DVL1 SLC35E2B NBPF1 TMEM50A SPEN OTUD3 AADACL4 ARHGEF10L CRYBG2 FHAD1 MMP23B PAFAH2 CHD5 SLC25A34 CELA3A LDLRAP1 SLC9A1 DISP3 HMGCL GPATCH3 TCEA3 TNFRSF14 TARDBP HTR1D PLEKHN1 KDM1A CEP85 SDF4 UBXN10 MRTO4 NIPAL3 FAAP20 DNAJC11 VWA5B1 PLEKHG5 UTS2 NPHP4 ZBTB40 LUZP1 ENO1 CDK11A UBXN11 SLC66A1 PLCH2 NECAP2 HMGN2 ASAP3 IFFO2 KDF1 AGRN CLIC4 RCC2 PEX14 KAZN ZNF593 PRAMEF6 PADI2 MRPL20 LIN28A TNFRSF9 HNRNPCL1 PRAMEF2 FBXO2 ALPL CFAP107 FNDC10 PADI4 MMEL1 NPPA RPS6KA1 PAX7 SDHB TP73 TNFRSF8 PITHD1 RNF207 FAM110D AGTRAP STMN1 ICMT SLC2A5 EPHB2 SPATA21 UBE4B PRAMEF11 ANGPTL7 PLA2G5 RBP7 PLA2G2A CA6 CLSTN1 ECE1 MTFR1L PRXL2B THAP3 PLA2G2C PANK4 TENT5B OR4F29 SAMD11 AKR7A2 ISG15 PRAMEF10 CENPS-CORT EPHA2 WRAP73 TMEM51 PRDM16 PDPN HNRNPR STPG1 ARHGEF19 CELA2A DFFA ACOT7 HES5 CTRC WNT4 EMC1 VAMP3 CALML6 PDIK1L NBPF3 VWA1 PRAMEF1 NCMAP UBR4 RPL22 TRIM63 PRAMEF17 PRAMEF13 NADK LRRC47 CTNNBIP1 RERE UBIAD1 OR4F3 C1orf159 KIAA2013 SH2D5 TPRG1L CFAP74 CORT PRDM2 RCAN3 HES4 CD52 GPR153 HTR6 CLCNKA SELENON PLA2G2D SLC2A7 MICOS10 PADI3 ERRFI1 MTHFR FBXO6 PUSL1 ATAD3B SRSF10 IL22RA1 PIK3CD PRAMEF20 PLA2G2F KIF1B PRAMEF4 C1QA TTC34 TNFRSF18 MIB2 CEP104 DHRS3 KIF17 OR4F5 RHD CDA ID3 CASZ1 CDK11B DHDDS LYPLA2 AURKAIP1 TAS1R2 CCNL2 PRAMEF7 KLHL21 RHCE FAM43B PAQR7 AUNIP TMEM278 CAMTA1 SKI TMEM201 DDI2 SLC45A1 LDLRAD2 RAP1GAP HP1BP3 B3GALT6 C1QB PRAMEF12 MEGF6 C1QC FBXO44 C1QTNF12 FBLIM1 TNFRSF25 CAPZB CATSPER4 KCNAB2 EXTL1 TNFRSF1B MIIP RSRP1 ZNF436 H6PD EFHD2 EIF4G3 PARK7 GALE CROCC SRRM1 TMCO4 MFN2 SLC25A33 USP48 SZRD1 DNAJC16 CAMK2N1

Column: Table1.XLSX-Sheet3-Unnamed_6
Caption: Click here for additional data file
Genes (10): VPS26B IGSF9B JAM3 NCAPD3 ACAD8 B3GAT1 THYN1 SPATA19 GLB1L2 GLB1L3

Column: Table1.XLSX-Sheet3-Unnamed_7
Caption: Click here for additional data file
Genes (123): PGBD4 GOLGA8B LCMT2 DLL4 CCDC9B DISP2 EXD1 ITPKA KNL1 AVEN HAUS2 NUSAP1 OTUD7A MEIS2 SCG5 PLCB2 PLA2G4F PAK6 CKMT1A CKMT1B KNSTRN JMJD7 TUBGCP4 PHGR1 AQR TMEM62 INO80 CDAN1 MAPKBP1 TTBK2 LRRC57 ZSCAN29 RAD51 RYR3 JMJD7-PLA2G4B CHRNA7 GREM1 BAHD1 PPIP5K1 CDIN1 EMC7 CCDC32 MAPDA TGM5 NOP10 MFAP1 FSIP1 CHST14 OIP5 RTF1 UBR1 TP53BP1 FRMD5 GANC GJD2 TYRO3 BUB1B SPTBN5 ACTC1 ZNF770 SRP14 TMCO5A RASGRP1 PLA2G4D PLA2G4B CHRM5 ZNF106 CHAC1 PDIA3 EHD4 GOLGA8A RPAP1 ANKRD63 WDR76 ARHGAP11A VPS39 RHOV SERINC4 GCHFR TMEM87A HYPK GPR176 SPINT1 LPCAT4 GOLM2 SNAP23 EIF2AK4 KLF13 CAPN3 MGA SPRED1 EIF3J EMC4 C15orf62 NUTM1 SPG11 ELL3 THBS1 MAP1A RPUSD2 SLC12A6 EPB42 STARD9 KATNBL1 CATSPER2 SERF2 ZFYVE19 PPP1R14D STRC VPS18 IVD NDUFAF1 DPH6 RMDN3 PLA2G4E BMF TSLIG3B TGM7 CTDSPL2 LTK FMN1 DNAJC17 CCNDBP1

Column: Table1.XLSX-Sheet3-Unnamed_9
Caption: Click here for additional data file
Genes (105): FGF22 STK11 MIER2 SF3A2 PALM TCF3 ABHD17A KISS1R CIMAP1D S1PR4 IZUMO4 APC2 JSRP1 PRSS57 HCN2 TLE2 RNF126 C2CD4C ONECUT3 GADD45B TLE5 AZU1 CNN2 REEP6 GNA11 R3HDM4 SPPL2B UQCR11 ZNF555 WDR18 CDC34 TMPRSS9 REXO1 OAZ1 MOB3A GAMT MISP NDUFS7 MADCAM1 PLK5 ZNF554 DOT1L ARID3A MBD3 KLF16 TMEM259 CSNK1G2 NCLN SGTA ZNF556 SBNO2 MIDN LINGO3 RPS15 CELF5 ZNF57 THOP1 GNA15 SHC2 POLRMT TLE6 POLR2E OR4F17 MKNK2 FAM174C ARHGAP45 CFD AMH DAZAP1 EFNA2 GZMM SPMAP2 ATP8B3 ZNF77 BSG DIRAS1 SLC39A3 PRTN3 ABCA7 FSTL3 MEX3D MED16 GNG7 LSM7 ADAT3 TIMM13 CBARP PLPPR3 AP3D1 PLEKHJ1 GRIN3B ADAMTSL5 CIRBP ELANE PTBP1 TPGS1 C19orf25 GPX4 PEAK3 LMNB2 PLPP2 ATP5F1D BTBD2 PCSK4 SCAMP4

Column: Table1.XLSX-Sheet3-Unnamed_10; Table1.XLSX-Sheet2-Unnamed_4
Caption: Click here for additional data file
Genes (36): MLC1 MOV10L1 CIMAP1B MAPK8IP2 SBF1 ADM2 SCO2 HDAC10 TUBGCP6 MAPK12 BRD1 SYCE3 CHKB LMF2 PPP6R2 NCAPH2 SELENOO IL17REL ZBED4 CPT1B ALG12 TYMP KLHDC7B ARSA TRABD DENND6B PLXNB2 PANX2 SHANK3 CRELD2 PIM3 MAPK11 TAFA5 MIOX ACR RABL2B

Column: Table1.XLSX-Sheet3-Unnamed_12
Caption: Click here for additional data file
Genes (86): PXK MAGI1 CACNA2D3 ARF4 IL17RB RPP14 NISCH UQCC5 SUCLG2 FLNB TKT LRTM1 PDHB FRMD4B FEZF2 MUSTN1 CEP15 PRKCD NEK4 SLC25A26 ITIH3 TAFA1 ERC2 UBA3 PBRM1 DCP1A ASB14 TMF1 ABHD6 GPR27 FOXP1 TNNC1 PRICKLE2 ITIH1 HESX1 LRIG1 STIMATE SELENOK PDE12 FAM107A TAFA4 LMOD3 PROK2 DNAH12 FAM3D CCDC66 ARHGEF3 CHDH GNL3 SFMBT1 WNT5A SPATA12 TASOR ARL6IP5 CACNA1D EIF4E3 DENND6A DNASE1L3 STAB1 CADPS ATXN7 SNTN SLMAP STIMATE-MUSTN1 KBTBD8 C3orf49 MITF APPL1 SEMA3G FHIT ACOX2 CFAP20DC GLT8D1 ADAMTS9 RFT1 SPCS1 ACTR8 THOC7 IL17RD SYNPR KCTD6 NT5DC2 PTPRG ITIH4 EOGT PSMD6

Column: Table1.XLSX-Sheet3-Unnamed_13
Caption: Click here for additional data file
Genes (155): CDH3 E2F4 CYB5B NQO1 NFATC3 SETD6 LRRC36 IST1 PMFBP1 HYDIN ADGRG1 ZNF821 DPEP3 PRMT7 PHLPP2 SPMIP8 NRN1L TPPP3 RRAD CSNK2A2 GFOD2 KIFC3 CALB2 HP DHX38 GOT2 PKD1L3 DDX19B ATXN1L TANGO6 HSF4 NUTF2 CES2 PDF MTSS2 CNGB1 SNTB2 ZNF319 DHODH PRSS54 BEAN1 USB1 AGRP CTRL CFAP20 DDX19A CKLF-CMTM1 CDH5 UTP4 DUS2 NFAT5 AARS1 TMED6 LCAT CDH16 DOK4 C16orf86 CMTM2 CKLF CIAPIN1 CDH8 TXNL4B PSKH1 RANBP10 TRADD CENPT MMP15 MARVELD3 CES4A ADGRG3 ZDHHC1 THAP11 VAC14 CCDC102A VPS4A PLEKHG4 PDPR CLEC18A PHAF1 POLR2C TK2 EXOC3L1 NDRG4 DPEP2 CES3 EDC4 FBXL8 PDP2 DRC7 TMEM208 CTCF ZFHX3 SLC12A4 CDH11 ZFP90 HSD11B2 TERF2 CMTM3 CMTM1 CBFB ZNF19 ATP6V0D1 PARD6A IL34 CLEC18C MATCAP1 CFAP263 COG4 B3GNT9 SMPD3 HPR PLA2G15 ST3GAL2 SLC9A5 CHST4 NOL3 CDH1 ELMO3 PSMB10 GINS3 ESRP2 DYNC1LI2 COG8 KATNB1 CHTF8 NAE1 SF3B3 CIAO2B CA7 RIPOR1 CMTR2 CNOT1 CARMIL2 TSNAXIP1 CMTM4 ENKD1 ADGRG5 AP1G1 DDX28 TAT SLC38A7 EXOSC6 WWP2 FCSK NOB1 HAS3 COQ9 SLC7A6 NIP7 ACD FHOD1 SLC7A6OS KCTD19 ZNF23 TERB1

Column: Table1.XLSX-Sheet3-Unnamed_14
Caption: Click here for additional data file
Genes (180): SMIM15 UTP15 DDX4 HMGCR ENC1 HEXB CDC20B IL6ST OCLN ANKRD55 NLN NAIP LYSMD3 SPATA9 SSBP2 DEPDC1B SETD9 CERT1 BHMT2 SV2C FAM169A SMN2 CARTPT DMGDH CENPK GFM2 IL31RA VCAN ARRDC3 TENT2 F2RL2 TAF9 PLPP1 TMEM167A ZFYVE16 ARSB CKMT2 KIF2A CENPH POC5 ZSWIM6 CCNH ELL2 LHFPL2 GPR150 GPX8 AGGF1 NDUFAF2 LIX1 ERAP2 MTX3 RNF180 MTREX CRHBP DHX29 RFESD ANKRA2 CCNB1 PDE4D CCDC125 GAPT SMN1 F2RL1 SLC30A5 MCIDAS JMY NSA2 SHISAL2B WDR41 POLR3G ADAMTS6 SERINC5 ANKRD34B ERBIN MAP1B TBCA ZBED3 EDIL3 BTF3 GZMA HSPB3 ERCC8 GCNT4 SLC38A9 MAST4 RGS7BP TNPO1 HOMER1 RASA1 SGTB SREK1 GTF2H2C MIER3 PDE8B FST AP3B1 FCHO2 FAM151B COX7C SCAMP1 TMEM161B TRIM23 CMYA5 BHMT MSH3 PTCD2 DIMT1 MCCC2 PCSK1 TMEM171 SLF1 NR2F1 DHFR ARB2A ARSK ESM1 HAPLN1 XRCC4 GTF2H2 RAD17 CWC27 RIOK2 LRRC70 FOXD1 CETN3 ARHGEF28 SERF1A SPZ1 LNPEP MCTP1 RAB3C POLK ACTBL2 MEF2C F2R FAM81B S100Z SERF1B KGD4 SREK1IP1 RASGRF2 ZCCHC9 KIAA0825 RPS23 PPWD1 IPO11 OTP CCNO SNX18 POU5F2 GLRX MRPS27 MARVELD2 GPBP1 ADGRV1 ARL15 ZNF366 SKIC3 BDP1 ERAP1 RHOBTB3 ELOVL7 CDK7 CAST ATG10 MBLAC2 ACOT12 NDUFS4 TMEM174 IQGAP2 ANKRD31 THBS4 TRAPPC13 HTR1A PIK3R1 PLK2 GZMK GTF2H2C_2 MAP3K1 CD180

Column: Table1.XLSX-Sheet3-Unnamed_18
Caption: Click here for additional data file
Genes (66): AACS NOC4L SCARB1 ZNF140 PUS1 DENR ZNF10 GLT1D1 CCDC92 ZNF26 RIMBP2 ULK1 SBNO1 BRI3BP CCDC62 DDX55 PIWIL1 ZNF268 ZNF605 ANKLE2 DDX51 HCAR1 SFSWAP FBRSL1 KMT5A TCTN2 POLE PXMP2 MMP17 RAN SLC15A4 ADGRD1 TMEM132B EP400 MPHOSPH9 NCOR2 GALNT9 GOLGA3 DNAH10 ZNF664 SNRNP35 RFLNA DHX37 TMEM132C UBC TMED2 VPS37B STX2 ABCB9 ATP6V0A2 ZNF84 CHFR GTF2H3 CDK2AP1 RILPL1 PITPNM2 HIP1R ARL6IP4 RILPL2 FZD10 PGAM5 EIF2B1 P2RX2 TMEM132D MTRFR OGFOD2

Column: Table1.XLSX-Sheet3-Unnamed_20
Caption: Click here for additional data file
Genes (8): QTGAL ZNF750 TBCD FN3KRP WDR45B FN3K METRNL RAB40B

Column: Table1.XLSX-Sheet3-Unnamed_21
Caption: Click here for additional data file
Genes (214): PSMD13 OR56A4 IFITM1 OR52H1 PHRF1 DCHS1 SCT FHIP1B SIGIRR OR52N2 CDKN1C MRPL23 AP2A2 OR51G2 OR51F2 TRIM68 KRTAP5-1 OR51M1 CD81 OR51E2 TRIM34 SMPD1 TRIM66 KCNQ1 OR51T1 MMP26 DENND5A OLFML1 UBQLNL CNGA4 TIMM10B BET1L IFITM10 ART1 DRD4 OR10A4 RHOG OR52B4 TRIM3 IFITM5 OR51E1 OR52E2 OVCH2 CAVIN3 OR10A6 OR10A3 ZNF214 OR2AG1 TRIM21 HBG2 PTDSS2 ASCL2 B4GALNT4 LMO1 ILK DUSP8 ZNF195 IRF7 OR51G1 DENND2B OR52A1 RRM1 SYT9 NRIP3 CHID1 OR51A2 OR56B1 TSPAN4 AKIP1 TRIM6-TRIM34 OR51V1 OR51D1 HBE1 OR52E4 GATD1 OR10A5 RPL27A OR51B4 IGF2 TSPAN32 MRGPRG C11orf42 OR52N5 NUP98 TMEM80 OR52K2 RRP8 OR52B2 ANO9 TUB OR56A1 RPLP2 OR52I1 RIC8A PNPLA2 OR51B6 PKP3 TNNI2 HBG1 MRPL17 CHRNA10 TMEM9B CRACR2B C11orf16 CDHR5 OR6A2 TH OSBPL5 TMEM41B OR51L1 OR51B5 OR52N1 HBD IFITM2 OR52A5 TRIM5 CEND1 OR52D1 HPX TNNT3 OR51S1 OR52E8 SCUBE2 OR51I1 OR2AG2 NAP1L4 PPFIBP2 DNHD1 OR51A4 TAF10 RASSF7 ZNF215 MRGPRE CD151 TPP1 OR2D2 MUC2 OR51Q1 OR5P2 HRAS OR52J3 LMNTD2 OR56B4 TRPM5 KRTAP5-4 ARFIP2 MUC6 OR52I2 SCGB1C1 C11orf21 APBB1 MUC5B OR51A7 NLRP6 RIC3 KRTAP5-3 NLRP10 CARS1 OR2D3 OR52E6 RNH1 KRTAP5-2 RBMXL2 OR52B6 TOLLIP OR52M1 SIRT3 OR51B2 OR51F1 OR56A5 OR51I2 EPS8L2 STIM1 SLC25A22 SYT8 CIMAP1A LRRC56 PHLDA2 TRIM6 CTSD MOB2 CYB5R2 HBB INS PGGHG DEAF1 LSP1 POLR2L OR56A3 OR10A2 BRSK2 KRTAP5-6 PGAP2 TRIM22 UBQLN3 STK33 KRTAP5-5 OR52R1 NLRP14 TSSC4 TALDO1 ASCL3 SLC67A1 PIDD1 CCKBR OR5P3 EIF3F ART5 OR52L1 INS-IGF2 OR52W1 OR52N4 IFITM3 OR52K1

Column: Table1.XLSX-Sheet3-Unnamed_23
Caption: Click here for additional data file
Genes (188): PPP1R7 NMUR1 RAMP1 DTYMK PID1 TRIP12 NEU2 RHBDD1 AP1S3 ALPG SP100 SERPINE2 EIF4E2 CCL20 DNAJB2 STK16 OBSL1 ALPP TM4SF20 SPATA3 UGT1A7 COL4A3 TEX44 PRKAG3 CNOT9 ITM2C NYAP2 ASB18 COPS8 PRLH CFAP65 LRRFIP1 SPEG MFF TRPM8 NDUFA10 SP140 CUL3 SLC4A3 ZFAND2B ABCB6 EFHD1 CHRNG ANKMY1 UGT1A6 PSMD1 PER2 ATG16L1 UGT1A9 ESPNL SLC19A3 SH3BP4 GAL3ST2 HJURP NPPC USP40 PLCD4 SPHKAP SLC23A3 CHRND SNORC ECEL1 WNT6 DNER ANO7 FARP2 CRYBA2 DRC11 MTERF4 NGEF INPP5D UGT1A1 DGKD PAX3 FEV SGPP2 TMEM198 FAM124B KCNJ13 PDE6D TTLL4 SCLY STK25 COL4A4 ASIC4 OTOS COPS9 NHEJ1 DAW1 HDLBP DNPEP STK36 ANKZF1 STK11IP CDK5R2 CYP27A1 GIGYF2 PRSS56 THAP4 DIS3L2 OR6B3 SPP2 D2HGDH FARSB ILKAP UGT1A3 WDFY1 IHH HTR2B B3GNT7 CAPN10 ALPI PTPRN SP110 GPC1 TUBA4B SP140L AGAP1 DUSP28 HDAC4 MOGAT1 TUBA4A HES6 USP37 CAB39 RESP18 UBE2F SLC16A14 SAG RNF25 SNED1 GMPPA CHPF UGT1A8 RETREG2 AGFG1 DOCK10 ING5 RNPEPL1 TWIST2 WNT10A FBXO36 ZNF142 INHA ASB1 SCG2 CNPPD1 DES TIGD1 COL6A3 NUCLEOLIN IFT54 ACKR3 PASK MRPL44 GLB1L UGT1A10 ARL4C NEU4 RBM44 RAB17 ARMC9 KIF1A GBX2 IRS1 ATG4B AGXT MAB21L4 MLPH GPR35 COPS7B ACSL3 PTMA PRR21 GPR55 OR6B2 KLHL30 PDCD1 AQP12A UGT1A4 AQP12B ATG9A BCS1L EPHA4 UGT1A5 BOK C2orf72 KCNE4

Column: Table1.XLSX-Sheet3-Unnamed_24
Caption: Click here for additional data file
Genes (124): BCL2 SMAD7 SERPINB11 CTDP1 FECH POLI DOK6 CCDC102B SERPINB10 TXNL4A SERPINB5 HAUS1 SALL3 DYNAP DIPK1C ZCCHC2 FBXO15 RNF152 SERPINB4 VPS4B SERPINB2 ADNP2 PMAIP1 SMAD2 DCC NARS1 SERPINB7 SMAD4 WDR7 CNDP2 SERPINB12 ATP8B1 RPL17 RBFA STARD6 C18orf63 MAPK4 ALPK2 PHLPP1 LIPG CXXC1 CPLX4 ELOA2 RTTN CYB5A ARK2C MBD2 CBLN2 PSTPIP2 CDH20 ZNF516 TNFRSF11A SEC11C CD226 ACAA2 SLC66A2 NEDD4L MC4R SERPINB3 CDH7 SMIM21 MEX3C SERPINB13 DSEL HSBP1L1 PIAS2 ZBTB7C SKA1 SOCS6 ZNF407 C18orf54 ST8SIA5 PIGN ZNF532 SIGLEC15 SLC14A2 MALT1 CFAP53 ST8SIA3 TXNL1 MBD1 MBP DYM IER3IP1 PARD6G SLC14A1 PTGR3 RELCH C18orf32 CNDP1 HMSD LOXHD1 ME2 KATNAL2 GRP TCF4 TSHZ1 NETO1 BOD1L2 ELAC1 KCNG2 ATP9B SETBP1 CTIF TMX3 ZNF236 RAB27B SERPINB8 GALR1 HDHD2 TIMM21 ARK2N MRO CCDC68 MYO5B ATP5F1A ONECUT2 CCBE1 RAX NFATC1 EPG5 LMAN1 KDSR CDH19

Column: Table1.XLSX-Sheet3-Unnamed_25
Caption: Click here for additional data file
Genes (43): COIL NOG RAD51C TSPOAP1 DYNLL2 SMG8 TEX14 SEPTIN4 TRIM37 ANKFN1 TOM1L1 SKA2 OR4D1 SRSF1 MKS1 CUEDC1 GDPD1 DGKE PCTP OR4D2 KIF2B SCPEP1 MRPS23 HSF5 TMEM100 PRR11 SUPT4H1 VEZF1 YPEL2 RNF43 COX11 STXBP4 MPO TRIM25 MMD C17orf67 AKAP1 PPM1E MTMR4 HLF EPX LPO MSI2
